Source: Rummagene, which extracts columns of genes from supplementary tables. Genes are given as human symbols even where the study used another organism, and not in the table's order.

Genes (375): ABCC2 ABI3BP ACE ACTA1 ACTA2 ADAM15 ADAMDEC1 ADGRG1 ADGRG6 AFP AGR2 AGRN ALCAM ALPP ANKRD42 APMAP APOC1 APOC2 APOC4 APOF ASS1 ATF6B ATP13A5 ATP6AP1 AXL AZGP1 AZU1 B3GAT3 B3GNT2 B3GNT8 BCAM BPIFB1 BTN2A2 C1QB C1orf56 C4BPA C4BPB C9 CAMP CANX CAST CCDC80 CCDC81 CCL19 CCL5 CD14 CD163 CD248 CD48 CD84 CD93 CDC42 CDH6 CDKL3 CEACAM1 CEACAM5 CEACAM6 CFHR3 CFHR4 CFHR5 CGREF1 CHGA CHI3L1 CHST15 CKAP2 CKMT2 CLEC11A CLSTN1 COL12A1 COL15A1 COL18A1 COL1A1 COL1A2 COL3A1 COL4A2 COL5A1 COL5A2 COL5A3 COL6A1 COL6A3 COLEC12 COMP CORO1C CPA4 CPOX CPXM1 CRABP2 CRELD1 CRHBP CRISP3 CRP CSF1 CSF1R CST3 CTHRC1 CTNNA2 CTNND2 CTSF CTSZ CXCL16 DAG1 DCBLD2 DDX23 DDX39A DLD DLK1 DMBT1 DMKN DPEP2 DSC2 DSG2 ECI1 ECM1 EFEMP1 EFNB1 EFNB2 EMILIN2 ENPP2 EPCAM EPHA1 ERCC2 EXOC2 EXT2 F11R FABP1 FAM20C FBLN2 FBLN5 FCGBP FCGR3A FCGR3B FCN2 FGFR1 FGL1 FGL2 FLNA FMOD FOLR1 FOLR2 FSTL3 GALNT1 GFRA2 GHR GLUL GM2A GNPTG GOLM1 GP2 GP5 GP6 GPT GRN HABP2 HAUS3 HAVCR2 HEG1 HFE HGFAC HLA-A HLA-B HLA-C HPR HSPG2 HTRA1 HYOU1 ICAM1 IDH3A IGFBP1 IGFBP2 IGFBP7 IL1RAP ITIH4 JAK3 KIT KLK10 KLK11 KLK13 KLK5 KLK6 KLK7 KLK8 KRT15 KRT17 KRT6B KRT72 KRT79 L1CAM LAIR1 LAMA4 LAMA5 LAMB1 LAMC1 LAMP2 LBP LCN2 LGALS3 LGALS3BP LILRA1 LILRA3 LILRA5 LILRA6 LILRB2 LILRB4 LMAN2 LOX LPA LRG1 LRRC75A LSR LTBP1 LTBP2 LTF LYNX1 MANSC1 MARCO MBL2 MEGF9 MELTF MET MGAT1 MID2 MMP1 MMP14 MMP7 MMP9 MMRN2 MRC1 MSH4 MUC1 MUC5AC MXRA5 MYL6B MYRF NAPB NCKAP1L NECTIN2 NEXN NIBAN2 NID2 NOTCH2 NOTCH3 NPC2 NRCAM NRP1 NUCB1 OAF OIT3 OLFM1 OLFM4 OLFML3 OR2AK2 ORM1 ORM2 OSCAR PABPC3 PAEP PAM PAPLN PDCD1LG2 PDHA2 PDLIM1 PGBD5 PGK1 PGLYRP1 PIGR PILRA PKHD1 PKM PLA2G15 PLA2G7 PLAT PLOD1 PLTP PLVAP PLXDC1 PLXDC2 PNOC PODN PODXL POLR3A POSTN PRG2 PRG4 PRSS1 PRSS2 PRSS3 PSCA PTGDS PTK7 PTPRF PTPRG PTPRK PTPRS PVR PXDN RARS1 RECK REG1A REG4 RNASE6 RNASET2 ROBO2 ROBO4 RPL14 RPS10 RPS5 S100A12 S100A8 S100P SAA4 SBSN SCAPER SCG5 SCGB1A1 SCNN1D SEMA4A SERPINA11 SERPINA3 SERPINB2 SERPINB4 SERPINE1 SERPING1 SERPINI1 SFTPB SFTPD SHISA5 SIRPB1 SLC38A10 SLPI SMPDL3A SORD SPARC SPINK1 SPINT1 SPON1 SPON2 SPP1 ST14 ST6GALNAC1 STAB1 STC2 SVEP1 TBC1D31 TFF1 TFF2 TFPI TGFBI TGFBR3 TGOLN2 THBS2 THBS3 THBS4 TIE1 TIMD4 TIMP1 TMEM132A TNC TNFRSF21 TPD52 TRIM66 TTLL3 TUBA1C TUBA4A TUBB2A UNC13A VASN VCAM1 VCAN VSIG4 VWA1 VWF WFDC2 YIPF3 ZRANB3 ZYX
Column: pone.0011137.s001.txt--genes
Caption: comparisons or blue if observed in only one. These proteins are also listed in **Table S1**  Proteins up-regulated in either SOC peritoneal fluid or SOC serum.(0.01 MB TXT)  Click here for additional data file

Paper: PMC2886122
